Gene lists read by software from the paper's tables and supplementary files (Rummagene). Names were converted to human gene symbols, whatever the organism studied; row order is not kept.

Genes (10): CD19, BTK, PTEN, INPP5D, WAS, PTPN1, TNFAIP3, PTPN6, CD22, PTPRC
Column: 12016_2017_Article_8609.nxml--Signalling_molecule
Caption: develop these diseases is associated with a combination of genetic, environmental and hormonal factors [**2**]  Polymorphisms and mutations in genes encoding co-receptors, signalling proteins, transcription factors and cytokines/chemokines that are associated with human diseasesLYPp67phoxIL-10CD45IGFR2GRP3BANK1IL-21BACH2Blimp1IkarosBLKLynCCL21Ets1CXCR5PTR4Elf1CskCD11BIRF8AiolosCD40IKKINAF1A20PRKCB1UBE2L3Irak1RelTraf1

Genes (17): CCL21, BANK1, BLK, TNFAIP3, IRF8, IL10, PRKCB, CXCR5, RASGRP3, BACH2, CD40, UBE2L3, ITGAM, PTPRC, SLC15A4, NAF1, IKBKE
Column: 12016_2017_Article_8609.nxml--Protein

Paper: PMC5597704
